Paper: PMC6457907
Gene lists read by software from the paper's tables and supplementary files (Rummagene). Names were converted to human gene symbols, whatever the organism studied; row order is not kept.

Column: NIHMS1516901-supplement-Sup_Table_5.xlsx-Matched_pair_analysis-Unnamed_7; NIHMS1516901-supplement-Sup_Table_5.xlsx-Matched_pair_analysis-Unnamed_19
Caption: less common (range: 3%−49%; Figure 2b) with a median 19.6 % shared mutation rate (**Supplementary Information Table 5**)
Genes (301): XRCC2, MAP3K13, TSC1, SETD2, NKX2-1, KEAP1, ERBB3, PMS1, DCUN1D1, YAP1, MRE11, KLF4, DAXX, ACVR1, SMAD2, GNAS, BBC3, PIK3R1, BARD1, LATS2, MAP2K1, TET2, MSH2, SMO, RHEB, BRAF, MYC, SF3B1, PPP6C, MED12, VHL, BRCA2, MST1R, RAD50, SPEN, TOP1, PBRM1, ASXL1, INHA, ARID2, PTCH1, SYK, ATR, PIK3CB, H1-2, GNA11, FLCN, PAX5, NEGR1, AMER1, AKT1, FOXL2, EPHB1, CREBBP, BAP1, CDKN2C, FGF4, ARAF, CALR, FLT1, TET1, KIT, DICER1, EPHA3, MAP2K2, EGFR, JAK2, IRS1, INPP4B, FH, NFKBIA, PIK3C3, STK40, NOTCH2, ARID5B, DDR2, FUBP1, NSD1, PMS2, IRF4, SMAD4, SOCS1, SMAD3, NCOA3, LATS1, RAB35, PLCG2, SMARCA4, ZFHX3, CDK8, IGF2, HNF1A, CSF3R, ERCC5, GLI1, ROS1, PDGFRB, ERCC3, JAK1, CD276, ANKRD11, TCF3, TERT, PIK3CD, MALT1, SRC, EGFL7, APC, RAD21, KDM6A, BLM, PTPN11, PRDM1, WT1, PIM1, CTNNB1, TCF7L2, SOX2, MET, CCND3, CXCR4, FANCC, KDM5C, NTRK1, INSR, GATA1, IRS2, RB1, RAD52, CDKN1B, CRLF2, PNRC1, KDR, PDGFRA, DOT1L, HOXB13, IGF1R, KRAS, NOTCH1, CDKN2A, NRAS, RPTOR, INHBA, NTRK2, RECQL4, PALB2, BRCA1, FOXO1, NFE2L2, SMARCB1, PTPRD, RICTOR, E2F3, ASXL2, KMT2C, PRKN, SOX17, DIS3, MTOR, PIK3R2, PTPRT, DNMT3A, ERCC4, RASA1, TRAF2, CUL3, ETV1, FIP1L1, PTPRS, PHOX2B, ARID1A, H3C10, POLD1, NKX3-1, COP1, H3C4, MAX, STAT3, MYD88, ATM, MCL1, PLK2, LMO1, HGF, ABL1, PTEN, TRAF7, CDK12, BCL6, FOXP1, BCOR, STAT5B, TSC2, RET, GATA2, DNMT1, PGR, ERRFI1, FANCA, SH2B3, STAT5A, H3C8, FLT3, NBN, H3-3A, ARID1B, ATRX, ESR1, NOTCH3, EPHA7, MSH6, RUNX1, PARP1, NF1, MGA, RBM10, MDM4, FLT4, ERBB2, TSHR, CDKN1A, JAK3, PPM1D, MAP2K4, CCNE1, TP63, MITF, MEN1, AXL, SDHA, KMT2A, MAP3K1, CARD11, MLH1, ZRSR2, PIK3CA, MDM2, CBL, BRIP1, PDCD1, STAG2, ERBB4, NOTCH4, PRKAR1A, IKZF1, ALK, RAD51D, GATA3, H3C3, TBX3, TP53, XIAP, PIK3R3, RAD51C, CDH1, SPOP, EED, RPS6KB2, VEGFA, RNF43, AR, SMARCD1, KDM5A, ERG, CIC, FAT1, NCOR1, STK11, POLE, AKT2, BIRC3, AXIN1, ALOX12B, INPP4A, CEBPA, NPM1, PIK3CG, MYCN, NTRK3, EPHA5, IL7R, FGFR1, FOXA1, CDC73, CASP8, EP300, SDHC, PAK1, MUTYH, AXIN2, IDH1, DNMT3B, FYN, MDC1, GRIN2A, CSF1R, BRD4, EIF1AX, FGFR3, PAK5, EPCAM
